Paper: PMC13547381
Source: Rummagene, which extracts columns of genes from supplementary tables. Genes are given as human symbols even where the study used another organism, and not in the table's order.

Column: 41467_2026_76380_MOESM5_ESM.xlsx-Isoform-level-Supplementary_Data_3_Primers_and_probes_for_isoform-level_RT-qPCR_validation
Genes (117): ADAM19 AHNAK BAIAP2L1 BCL2A1 BHLHE22 BIK BOP1 C1GALT1C1 C5AR1 CBX4 CBX8 CCDC50 CCNA2 CCND1 CD180 CD27 CDK12 CDK5R1 CENPN CLEC2B CLIC6 CMBL COX8A CPOX CXCR5 DCAF16 DTX4 DYNC2I2 ECHDC2 EIF1AX ELL2 EPDR1 ERICH5 FAM174B FAM43A FICD FNIP2 FTSJ3 G0S2 GFOD1 GM2A GNB5 GPR15 GPR160 GPX7 GRSF1 HMX2 HMX3 HOXB4 HOXB9 IFI30 IFNLR1 IFT57 INHBE IRF2BP1 JUNB KBTBD8 KDM4B KLF16 LAMP5 LAPTM5 LGMN MAN1A1 MGAT3 MRPL51 NIBAN1 NXT1 P3H2 PDSS1 PKN3 PLAAT2 PLIN2 PM20D2 PNMA8A POLQ POU2AF1 PRMT6 PUDP RAB32 RALA RBM3 REEP5 RHOV RNFT2 RPLP0 S1PR4 SDC4 SDF2L1 SEC11A SEL1L SERPINB1 SERPINB10 SGPP1 SIAH2 SLC1A1 SLC25A6 SLC30A4 SLC7A1 SLFN5 SORL1 TENT5C TMEM156 TMEM70 TNFAIP6 TNFRSF13C TNFRSF9 TNFSF10 TRMT13 TSPYL5 UGCG VAT1 WWC3 YAE1 ZMIZ1 ZNF626 ZNF804A ZNHIT2

Column: 41467_2026_76380_MOESM5_ESM.xlsx-Isoform-level-Unnamed_1
Genes (119): ADAM19 AHNAK BAIAP2L1 BCL2A1 BHLHE22 BIK BOP1 C1GALT1C1 C5AR1 CBX4 CBX8 CCDC50 CCNA2 CCND1 CD180 CD27 CDK12 CDK5R1 CENPN CLEC2B CLIC6 CMBL COX8A CPOX CXCR5 DCAF16 DTX4 DYNC2I2 ECHDC2 EIF1AX ELL2 EPDR1 ERICH5 FAM174B FAM43A FICD FNIP2 FTSJ3 G0S2 GFOD1 GM2A GNB5 GPR15 GPR160 GPX7 GRSF1 HMX2 HMX3 HOXB4 HOXB9 IFI30 IFNLR1 IFT57 INHBE IRF2BP1 JUNB KBTBD8 KDM4B KLF16 LAMP5 LAPTM5 LGMN MAN1A1 MGAT3 MRPL51 MT-CO1 MT-ND2 NIBAN1 NXT1 P3H2 PDSS1 PKN3 PLAAT2 PLIN2 PM20D2 PNMA8A POLQ POU2AF1 PRMT6 PUDP RAB32 RALA RBM3 REEP5 RHOV RNFT2 RPLP0 S1PR4 SDC4 SDF2L1 SEC11A SEL1L SERPINB1 SERPINB10 SGPP1 SIAH2 SLC1A1 SLC25A6 SLC30A4 SLC7A1 SLFN5 SORL1 TENT5C TMEM156 TMEM70 TNFAIP6 TNFRSF13C TNFRSF9 TNFSF10 TRMT13 TSPYL5 UGCG VAT1 WWC3 YAE1 ZMIZ1 ZNF626 ZNF804A ZNHIT2

Column: 41467_2026_76380_MOESM5_ESM.xlsx-AS_event-level-Unnamed_2
Genes (58): ABI1 ALKBH2 ARGLU1 ARMC7 BCCIP BOLA2-SMG1P6 BUD31 C1orf52 CALU CCNT2 CD200 CIAO2A COA1 DZIP3 EED EIF4H EIF5A ERP29 FBXO5 FCGR2B FZD3 H2AC6 HBP1 HLA-DQB1 HMGXB4 HNRNPAB HNRNPDL HSF2 IDH1 IFT46 IKBIP IVNS1ABP MARCHF6 MTFR2 NCF2 OAS1 OSR2 PAICS PEX2 PRR3 PUS3 RAB28 RHBDD2 RIPK2 SNAPC2 TFEB THEM4 TMEM250 TMEM263 TPGS2 WSB1 XRCC4 ZC2HC1A ZFP41 ZKSCAN5 ZNF146 ZNF35 ZNF880

Column: 41467_2026_76380_MOESM6_ESM.xlsx-Isoform-level-Unnamed_8
Genes (114): ADAM19 AHNAK BAIAP2L1 BCL2A1 BHLHE22 BIK BOP1 C1GALT1C1 C5AR1 CBX4 CBX8 CCDC50 CCNA2 CCND1 CD180 CD27 CDK12 CDK5R1 CENPN CLEC2B CLIC6 CMBL COX8A CPOX CXCR5 DCAF16 DTX4 DYNC2I2 ECHDC2 ELL2 EPDR1 ERICH5 FAM174B FAM43A FICD FNIP2 FTSJ3 G0S2 GFOD1 GM2A GNB5 GPR15 GPR160 GPX7 GRSF1 HMX2 HMX3 HOXB9 IFI30 IFNLR1 IFT57 INHBE IRF2BP1 JUNB KBTBD8 KDM4B KLF16 LAMP5 LAPTM5 LGMN MAN1A1 MGAT3 MRPL51 MT-CO1 MT-ND2 NIBAN1 NXT1 P3H2 PDSS1 PKN3 PLAAT2 PLIN2 PM20D2 PNMA8A POLQ POU2AF1 PUDP RAB32 RALA RBM3 REEP5 RHOV RNFT2 S1PR4 SDC4 SDF2L1 SEC11A SEL1L SERPINB1 SERPINB10 SGPP1 SIAH2 SLC1A1 SLC25A6 SLC30A4 SLC7A1 SLFN5 TENT5C TMEM156 TMEM70 TNFAIP6 TNFRSF13C TNFRSF9 TNFSF10 TRMT13 TSPYL5 UGCG VAT1 WWC3 YAE1 ZMIZ1 ZNF626 ZNF804A ZNHIT2

Column: 41467_2026_76380_MOESM6_ESM.xlsx-AS_event-level-Unnamed_1
Genes (59): ABI1 ALKBH2 ARGLU1 ARMC7 BCCIP BOLA2-SMG1P6 BUD31 C1orf52 CALU CCNT2 CD200 CIAO2A COA1 DZIP3 EED EIF4H EIF5A ERP29 FBXO5 FCGR2B FZD3 H2AC6 HBP1 HLA-DQB1 HMGXB4 HNRNPAB HNRNPDL HSF2 IDH1 IFT46 IKBIP IVNS1ABP LTAP1 MARCHF6 MTFR2 NCF2 OAS1 OSR2 PAICS PEX2 PRR3 PUS3 RAB28 RHBDD2 RIPK2 SNAPC2 TFEB THEM4 TMEM250 TMEM263 TPGS2 WSB1 XRCC4 ZC2HC1A ZFP41 ZKSCAN5 ZNF146 ZNF35 ZNF880
